Paper: PMC8027423
Gene lists read by software from the paper's tables and supplementary files (Rummagene). Names were converted to human gene symbols, whatever the organism studied; row order is not kept.

Column: 41598_2021_Article_87039.nxml--Genotype
Caption: of seed per plant and dry seed weight per plant are represented in Table **10**  Mean value of positive, strongly significant correlated traits with yield and their rank summation index (RSI)G2G9G3G6G10G1G14G8G15G7G5G4G11G12G13
Genes (8): C6orf47 GPANK1 PPT2 PRB3 WHR1 MSH5 CLIC1 BAG6
